Paper: PMC4081649
Gene lists read by software from the paper's tables and supplementary files (Rummagene). Names were converted to human gene symbols, whatever the organism studied; row order is not kept.

Column: pone.0101688.s001.doc-1-Locus
Caption: Phenotyping details are described in **File S1**  Supporting Information containing details of methodology and Tables S1–S7. (DOC)  Click here for additional data file
Genes (8): ANGPTL3 APOA1 CETP LIPA LPL PDGFD SORT1 TRIB1

Column: pone.0101688.s001.doc-3-1; pone.0101688.s001.doc-4-1; pone.0101688.s001.doc-5-1; pone.0101688.s001.doc-6-1
Caption: Phenotyping details are described in **File S1**  Supporting Information containing details of methodology and Tables S1–S7. (DOC)  Click here for additional data file
Genes (5): APOA1 CETP LIPA PDGFD TRIB1
